Paper: PMC7067863 (part 1 of 5)
Source: Rummagene, which extracts columns of genes from supplementary tables. Genes are given as human symbols even where the study used another organism, and not in the table's order.

Column: 41467_2020_15126_MOESM7_ESM.xlsx-GF_vs_CONV-Unnamed_2
Caption: enriched, as well as posttranslational modifications important for epithelial integrity. (Fig. 3a–c, Supplementary Data **4**)  Supplementary Data 4
Genes (12): B2M, AMDHD2, ALDH1A1, APOL6, APOA4, ACTG1, B4GALT1, B3GNT6, BMP2, ASL, ABCB1, AGR2

Column: 41467_2020_15126_MOESM7_ESM.xlsx-GF_vs_CONV-Unnamed_3
Caption: enriched, as well as posttranslational modifications important for epithelial integrity. (Fig. 3a–c, Supplementary Data **4**)  Supplementary Data 4
Genes (21): ACSF2, GUCA2A, BMP2, B3GNT7, ASPA, TAP1, B3GNT6, AMDHD2, FGFR2, AGR2, ABHD17C, AQP8, BNIP3L, ALDH1A1, APOA4, CFTR, ASL, B2M, CBR3, C2, CEACAM1

Column: 41467_2020_15126_MOESM7_ESM.xlsx-GF_vs_CONV-Unnamed_4
Caption: enriched, as well as posttranslational modifications important for epithelial integrity. (Fig. 3a–c, Supplementary Data **4**)  Supplementary Data 4
Genes (19): BMP2, B4GALT1, CYGB, AQP8, ASPA, B2M, CCN3, AMDHD2, ALDH1A1, BNIP3L, ACSF2, B4GALNT2, DDX60, BMP3, AVEN, CDK4, APOA4, EDN1, IFIT1

Column: 41467_2020_15126_MOESM7_ESM.xlsx-GF_vs_CONV-Unnamed_5
Caption: enriched, as well as posttranslational modifications important for epithelial integrity. (Fig. 3a–c, Supplementary Data **4**)  Supplementary Data 4
Genes (20): B4GALNT2, CBR3, CYP2J2, SLC35D1, CFTR, ACTG1, B4GALT1, BNIP3L, AQP8, B2M, BTNL2, DHX58, APOA4, EDN3, AMDHD2, DIO1, DUOXA1, CDH17, CCN3, BMP2

Column: 41467_2020_15126_MOESM7_ESM.xlsx-GF_vs_CONV-Unnamed_6
Caption: enriched, as well as posttranslational modifications important for epithelial integrity. (Fig. 3a–c, Supplementary Data **4**)  Supplementary Data 4
Genes (22): ARF3, ISG15, DUOXA2, CYP2C18, AGR2, CEACAM1, CDK4, FBP2, DUOXA1, BMP2, RSAD2, DTX3L, B2M, APOL6, B4GALT1, BTNL2, APOA4, CFTR, AQP8, B3GNT6, C2, FGFR2

Column: 41467_2020_15126_MOESM7_ESM.xlsx-GF_vs_CONV-Unnamed_7
Caption: enriched, as well as posttranslational modifications important for epithelial integrity. (Fig. 3a–c, Supplementary Data **4**)  Supplementary Data 4
Genes (26): HLA-A, B3GNT6, CCN3, CDK4, CNOT4, AVEN, BCHE, SCD, COL4A2, COMMD9, FGFR2, HPGD, NAGS, CDH17, CYP2J2, GNB5, ARF3, BMP2, EDN1, AHCYL2, DUOXA2, C2, CCNT1, B2M, BNIP3L, AQP8

Column: 41467_2020_15126_MOESM7_ESM.xlsx-GF_vs_CONV-Unnamed_8
Caption: enriched, as well as posttranslational modifications important for epithelial integrity. (Fig. 3a–c, Supplementary Data **4**)  Supplementary Data 4
Genes (28): HELZ2, FUT2, B3GNT7, B4GALNT2, ASPA, DTX3L, LPO, CCN3, CCNT1, CEACAM1, ARF3, LDHA, CDK4, IFIT1, MAPK3, TAP1, B4GALT1, CYP2J2, BMP2, EDN3, CDH17, AK4, CYP3A7, DHX58, B2M, HOXA11, BTNL2, OAS1

Column: 41467_2020_15126_MOESM7_ESM.xlsx-GF_vs_CONV-Unnamed_9
Caption: enriched, as well as posttranslational modifications important for epithelial integrity. (Fig. 3a–c, Supplementary Data **4**)  Supplementary Data 4
Genes (25): DIO1, B4GALT1, ALDH1A1, CEACAM1, HLA-A, CCNT1, GCLC, FGFR2, NR1I3, C2, B3GALT5, CREB3L3, ISG15, IFIT1B, CYP3A7, CDK4, ASPA, B4GALNT2, DNASE2, BTNL2, BMP2, OAS3, B3GNT6, PTPRF, FUT2

Column: 41467_2020_15126_MOESM7_ESM.xlsx-GF_vs_CONV-Unnamed_10
Caption: enriched, as well as posttranslational modifications important for epithelial integrity. (Fig. 3a–c, Supplementary Data **4**)  Supplementary Data 4
Genes (23): OASL, AMDHD2, NAGS, CFTR, IFIT2, REG4, PDK4, MAPK3, CCS, CCDC12, CYP4F12, KMT2C, BMP2, IQSEC1, B4GALT1, DUOXA1, GAL3ST1, B2M, CREB3L3, BNIP3L, C2, CEACAM1, EDN1

Column: 41467_2020_15126_MOESM7_ESM.xlsx-GF_vs_CONV-Unnamed_11
Caption: enriched, as well as posttranslational modifications important for epithelial integrity. (Fig. 3a–c, Supplementary Data **4**)  Supplementary Data 4
Genes (24): SCD, PKLR, NR1I3, DNASE2, LARS2, BCHE, CDH17, BMP2, B4GALT1, MUC2, DHX58, CDK4, DUOXA2, KMT2C, FGFR2, ANGEL2, CFTR, C2, CCS, IFIT3, THBS1, COL4A2, RSAD2, EDN1

Column: 41467_2020_15126_MOESM7_ESM.xlsx-GF_vs_CONV-Unnamed_12
Caption: enriched, as well as posttranslational modifications important for epithelial integrity. (Fig. 3a–c, Supplementary Data **4**)  Supplementary Data 4
Genes (25): CIT, CEACAM1, BTNL2, EDN1, VPS37B, CBR3, CYP2J2, DDX60, RDH16, ANGEL2, COX5A, BMP2, DNASE2, LGALS3BP, IRGM, ANKRD52, LCK, MUC20, FGFR2, SLC39A5, CDS1, CDK4, TRIM39, PDK4, CDH17

Column: 41467_2020_15126_MOESM7_ESM.xlsx-GF_vs_CONV-Unnamed_13
Caption: enriched, as well as posttranslational modifications important for epithelial integrity. (Fig. 3a–c, Supplementary Data **4**)  Supplementary Data 4
Genes (25): CDS1, MAPK3, DHX58, DYNC1LI2, LDHA, CYP3A7, SLC9A3, FGFR2, BNIP3L, C2, ISG15, NPC1L1, CEACAM1, SLC1A1, DNASE2, SCD, LGALS3BP, GCLC, RNF213, LRAT, ANKRD52, CFTR, EDN1, CDK4, EDN3

Column: 41467_2020_15126_MOESM7_ESM.xlsx-GF_vs_CONV-Unnamed_14
Caption: enriched, as well as posttranslational modifications important for epithelial integrity. (Fig. 3a–c, Supplementary Data **4**)  Supplementary Data 4
Genes (20): CEACAM1, LPO, SLC22A4, EDN1, DNASE2, FGFR2, CCDC12, NR1I3, BRD7, CFTR, NR3C2, HELZ2, CDS1, EDN3, GATA5, LRAT, SLC16A1, MAPK3, APOA4, DHX58

Column: 41467_2020_15126_MOESM7_ESM.xlsx-GF_vs_CONV-Unnamed_15
Caption: enriched, as well as posttranslational modifications important for epithelial integrity. (Fig. 3a–c, Supplementary Data **4**)  Supplementary Data 4
Genes (22): IFIT2, OPA3, FNIP1, DTX3L, SLC30A10, VLDLR, HOXA11, NUAK2, APOA4, CHKB, CAMK2N1, CEACAM1, MALRD1, CFTR, APOL6, DMBT1, CNDP2, FGFR2, COL4A2, RDH16, EDN3, OAS1

Column: 41467_2020_15126_MOESM7_ESM.xlsx-GF_vs_CONV-Unnamed_16
Caption: enriched, as well as posttranslational modifications important for epithelial integrity. (Fig. 3a–c, Supplementary Data **4**)  Supplementary Data 4
Genes (22): NUAK2, NR1I3, GAL3ST1, HLA-A, RDH16, CFTR, KMT2C, CDH17, ERO1B, OAS3, MPDU1, SAA1, DUSP3, APOL6, CREB3L3, AQP8, DDX60, EDN3, PEX11A, CCN3, COMMD9, COL4A2

Column: 41467_2020_15126_MOESM7_ESM.xlsx-GF_vs_CONV-Unnamed_17
Caption: enriched, as well as posttranslational modifications important for epithelial integrity. (Fig. 3a–c, Supplementary Data **4**)  Supplementary Data 4
Genes (23): ARF3, CYGB, AQP8, HLA-A, OASL, CCNL2, FGFR2, CHKB, CREB3L3, LARS2, CTNNA2, NPC1L1, CYP2J2, LCK, POSTN, SCD, CDK4, FNIP1, DHX58, NR1I3, RDH16, SLC30A10, PARD3

Column: 41467_2020_15126_MOESM7_ESM.xlsx-GF_vs_CONV-Unnamed_18
Caption: enriched, as well as posttranslational modifications important for epithelial integrity. (Fig. 3a–c, Supplementary Data **4**)  Supplementary Data 4
Genes (19): SLC10A2, PCSK9, HCN3, CYP2J2, ARHGAP27, CWH43, LCK, ARF3, DMBT1, PTPRF, COMMD9, CCNT1, SCD, CYGB, FNIP1, FUT2, POSTN, EDN1, LGALS3BP

Column: 41467_2020_15126_MOESM7_ESM.xlsx-GF_vs_CONV-Unnamed_19
Caption: enriched, as well as posttranslational modifications important for epithelial integrity. (Fig. 3a–c, Supplementary Data **4**)  Supplementary Data 4
Genes (20): SAA1, ARL2BP, THBS1, GCLC, EDN3, RBP2, CYP2C18, CREB3L3, DNASE2, HELZ2, PARP9, CDS1, PTPRF, SLC39A4, SLC30A10, CYP3A7, CYP2J2, LGALS3BP, LRAT, ARHGAP27

Column: 41467_2020_15126_MOESM7_ESM.xlsx-GF_vs_CONV-Unnamed_20
Caption: enriched, as well as posttranslational modifications important for epithelial integrity. (Fig. 3a–c, Supplementary Data **4**)  Supplementary Data 4
Genes (21): TNFSF10, CYP2J2, RDH16, DTX3L, STAT2, DDRGK1, DIO1, ASL, SAA1, CYGB, HELZ2, CEACAM1, FBP2, ARL2BP, SCD, REG3A, CDK4, MID1, HLA-A, DDX60, MUC2

Column: 41467_2020_15126_MOESM7_ESM.xlsx-GF_vs_CONV-Unnamed_21
Caption: enriched, as well as posttranslational modifications important for epithelial integrity. (Fig. 3a–c, Supplementary Data **4**)  Supplementary Data 4
Genes (20): TAP1, SLC20A1, CFTR, DHX58, HLA-A, NR1I3, SCD, CYP3A7, SAA1, HPGD, CYP2C18, FUT2, MUC20, ASPA, DDX60, RSAD2, DMBT1, PARD3, EDN1, ASL

Column: 41467_2020_15126_MOESM7_ESM.xlsx-GF_vs_CONV-Unnamed_22
Caption: enriched, as well as posttranslational modifications important for epithelial integrity. (Fig. 3a–c, Supplementary Data **4**)  Supplementary Data 4
Genes (20): RTP4, DIO1, EDN3, DUSP3, CYP2J2, SCD, PDK4, SLFN12L, TNFRSF13C, GCLC, AVEN, ASPA, CYP4F12, OPA3, DTX3L, SLC20A1, CEACAM1, DMBT1, IRGM, NPC1L1

Column: 41467_2020_15126_MOESM7_ESM.xlsx-GF_vs_CONV-Unnamed_23
Caption: enriched, as well as posttranslational modifications important for epithelial integrity. (Fig. 3a–c, Supplementary Data **4**)  Supplementary Data 4
Genes (21): COL4A2, CFTR, EDN1, DUOXA1, SLFN12L, AVEN, FGFR2, IFIT1, OLFM4, STAT2, THBS1, HLA-A, PEX11A, DMBT1, DTX3L, SLC10A2, NEU1, B2M, CYP3A7, LCK, PARD3

Column: 41467_2020_15126_MOESM7_ESM.xlsx-GF_vs_CONV-Unnamed_24
Caption: enriched, as well as posttranslational modifications important for epithelial integrity. (Fig. 3a–c, Supplementary Data **4**)  Supplementary Data 4
Genes (21): CWH43, THBS1, EDN3, IFIT2, CYP4F12, TNFSF10, CIT, DUSP3, B3GALT5, LDHA, DUOXA2, DIO1, HELZ2, B2M, PCSK9, PLA2G15, PTPRF, IFIT1B, DUOXA1, TFCP2L1, PARD3

Column: 41467_2020_15126_MOESM7_ESM.xlsx-GF_vs_CONV-Unnamed_25
Caption: enriched, as well as posttranslational modifications important for epithelial integrity. (Fig. 3a–c, Supplementary Data **4**)  Supplementary Data 4
Genes (15): HLA-A, SCD, TNFSF10, DUOXA2, PLA2G3, B3GALT5, EDN1, PDK4, IFIT2, IFIT3, LRAT, B3GNT6, PCSK9, LGALS9B, FGFR2

Column: 41467_2020_15126_MOESM7_ESM.xlsx-GF_vs_CONV-Unnamed_26
Caption: enriched, as well as posttranslational modifications important for epithelial integrity. (Fig. 3a–c, Supplementary Data **4**)  Supplementary Data 4
Genes (17): SLC10A2, POSTN, B3GNT6, B3GNT7, PDK4, MPDU1, DIO1, CNDP2, FGFR2, MAPK3, HPGD, EDN1, VLDLR, GAL3ST1, EDN3, REG3A, IFIT3

Column: 41467_2020_15126_MOESM7_ESM.xlsx-GF_vs_CONV-Unnamed_27
Caption: enriched, as well as posttranslational modifications important for epithelial integrity. (Fig. 3a–c, Supplementary Data **4**)  Supplementary Data 4
Genes (17): RNF213, MLLT10, B3GNT7, GAL3ST1, IFIT1, COL4A2, DUOXA1, SLC20A1, ESYT2, FGFR2, B4GALNT2, DDX60, IRGM, FBXO3, POSTN, IRF9, GUCA2A

Column: 41467_2020_15126_MOESM7_ESM.xlsx-GF_vs_CONV-Unnamed_28
Caption: enriched, as well as posttranslational modifications important for epithelial integrity. (Fig. 3a–c, Supplementary Data **4**)  Supplementary Data 4
Genes (15): HLA-A, SLC30A10, ISG15, B4GALT1, DMBT1, IFIT3, GAL3ST1, DUOXA2, SAA1, THBS1, FGFR2, COX5A, RSAD2, B4GALNT2, GATA5

Column: 41467_2020_15126_MOESM7_ESM.xlsx-GF_vs_CONV-Unnamed_29
Caption: enriched, as well as posttranslational modifications important for epithelial integrity. (Fig. 3a–c, Supplementary Data **4**)  Supplementary Data 4
Genes (15): CTNNA2, SLC9A3, B4GALT1, HOXA11, IRGM, GUCA2A, EDN1, KMT2C, HLA-A, VLDLR, MUC2, KXD1, GAL3ST1, SCD, BCHE

Column: 41467_2020_15126_MOESM7_ESM.xlsx-GF_vs_CONV-Unnamed_30
Caption: enriched, as well as posttranslational modifications important for epithelial integrity. (Fig. 3a–c, Supplementary Data **4**)  Supplementary Data 4
Genes (14): HELZ2, BMP2, TAP1, CYGB, NR3C2, HPGD, BCHE, MUC20, ISG15, SLC1A1, IFIT2, EDN3, THBS1, LCK

Column: 41467_2020_15126_MOESM7_ESM.xlsx-GF_vs_CONV-Unnamed_31
Caption: enriched, as well as posttranslational modifications important for epithelial integrity. (Fig. 3a–c, Supplementary Data **4**)  Supplementary Data 4
Genes (17): LGALS3BP, CYP2C18, FBXO3, OAS1, IFIT1, TNFSF10, BMP2, IQSEC1, LGALS9B, KMT2C, BMP3, HLA-A, ESYT2, NEU1, HPGD, THBS1, SLC30A10

Column: 41467_2020_15126_MOESM7_ESM.xlsx-GF_vs_CONV-Unnamed_32
Caption: enriched, as well as posttranslational modifications important for epithelial integrity. (Fig. 3a–c, Supplementary Data **4**)  Supplementary Data 4
Genes (15): LCK, IFIT1B, NPC1L1, TAP1, FGFR2, HSD17B13, TRPV6, HPGD, CYP2J2, BMP3, PDK4, LGALS9B, BNIP3L, TNFRSF13C, LRAT

Column: 41467_2020_15126_MOESM7_ESM.xlsx-GF_vs_CONV-Unnamed_33
Caption: enriched, as well as posttranslational modifications important for epithelial integrity. (Fig. 3a–c, Supplementary Data **4**)  Supplementary Data 4
Genes (15): BNIP3L, BRD7, DDRGK1, KMT2C, LY6E, NR1I3, HSD17B13, TNFSF10, LGALS9B, LDHA, THBS1, GCLC, IFIT2, GAL3ST1, RSAD2

Column: 41467_2020_15126_MOESM7_ESM.xlsx-GF_vs_CONV-Unnamed_34
Caption: enriched, as well as posttranslational modifications important for epithelial integrity. (Fig. 3a–c, Supplementary Data **4**)  Supplementary Data 4
Genes (15): KCNK6, TRPV6, LY6E, LGALS3BP, MAL, DHX58, LCK, S100G, TNFRSF13C, BTNL2, IFIT3, GCLC, NLRP1, BRD7, NUAK2

Column: 41467_2020_15126_MOESM7_ESM.xlsx-GF_vs_CONV-Unnamed_35
Caption: enriched, as well as posttranslational modifications important for epithelial integrity. (Fig. 3a–c, Supplementary Data **4**)  Supplementary Data 4
Genes (14): LRP12, BKGD, KMT2C, IRF9, LRAT, SAA1, BTNL2, GUCA2A, MAPK3, TNFSF10, NPC1L1, OAS1, DIO1, IFIT1

Column: 41467_2020_15126_MOESM7_ESM.xlsx-GF_vs_CONV-Unnamed_36
Caption: enriched, as well as posttranslational modifications important for epithelial integrity. (Fig. 3a–c, Supplementary Data **4**)  Supplementary Data 4
Genes (15): HLA-A, IFIT1B, PDK4, BKGD, MAPK3, MALRD1, VSTM5, IRGM, SCD, MUC2, C2, KXD1, HELZ2, DNASE2, OAS1

Column: 41467_2020_15126_MOESM7_ESM.xlsx-GF_vs_CONV-Unnamed_37
Caption: enriched, as well as posttranslational modifications important for epithelial integrity. (Fig. 3a–c, Supplementary Data **4**)  Supplementary Data 4
Genes (11): CAMK2N1, OAS3, ISG15, MAPK3, PKLR, IFIT2, EDN1, SKIL, HPGD, C2, LCK

Column: 41467_2020_15126_MOESM7_ESM.xlsx-GF_vs_CONV-Unnamed_38
Caption: enriched, as well as posttranslational modifications important for epithelial integrity. (Fig. 3a–c, Supplementary Data **4**)  Supplementary Data 4
Genes (13): CAMK2N1, MUC2, OASL, LRAT, NLRP1, CBR3, SLC16A1, MPDU1, FGFR2, HSD17B13, IFIT3, PLA2G15, KMT2C

Column: 41467_2020_15126_MOESM7_ESM.xlsx-GF_vs_CONV-Unnamed_39
Caption: enriched, as well as posttranslational modifications important for epithelial integrity. (Fig. 3a–c, Supplementary Data **4**)  Supplementary Data 4
Genes (11): NR1I3, MUC20, OAS1, LCK, PLA2G3, ODAD1, FNIP1, CBR3, IRGM, LY6E, SLC17A5

Column: 41467_2020_15126_MOESM7_ESM.xlsx-GF_vs_CONV-Unnamed_40
Caption: enriched, as well as posttranslational modifications important for epithelial integrity. (Fig. 3a–c, Supplementary Data **4**)  Supplementary Data 4
Genes (13): MAL, CCDC12, NUAK2, ODAD1, OAS3, SLC39A4, LGALS9B, IFIT1, KMT2C, OLFM4, GCLC, LARS2, POSTN

Column: 41467_2020_15126_MOESM7_ESM.xlsx-GF_vs_CONV-Unnamed_41
Caption: enriched, as well as posttranslational modifications important for epithelial integrity. (Fig. 3a–c, Supplementary Data **4**)  Supplementary Data 4
Genes (13): NAGS, OASL, PARP9, RNF213, GNB5, IFIT1B, LCK, LPO, OAS1, SLC39A5, CCDC12, CCDC78, NEU1

Column: 41467_2020_15126_MOESM7_ESM.xlsx-GF_vs_CONV-Unnamed_42
Caption: enriched, as well as posttranslational modifications important for epithelial integrity. (Fig. 3a–c, Supplementary Data **4**)  Supplementary Data 4
Genes (14): LGALS9B, MAPK3, OASL, IFIT2, SLC9A3, CCN3, RSAD2, OLFM4, CCDC78, NEU1, SCD, LPO, NR3C2, GUCA2A

Column: 41467_2020_15126_MOESM7_ESM.xlsx-GF_vs_CONV-Unnamed_43
Caption: enriched, as well as posttranslational modifications important for epithelial integrity. (Fig. 3a–c, Supplementary Data **4**)  Supplementary Data 4
Genes (13): NUAK2, HLA-A, CCNL2, IFIT3, LRAT, CCN3, SNF8, NPC1L1, MID1, NEU1, PARP9, SLC9A3, SLC16A1

Column: 41467_2020_15126_MOESM7_ESM.xlsx-GF_vs_CONV-Unnamed_44
Caption: enriched, as well as posttranslational modifications important for epithelial integrity. (Fig. 3a–c, Supplementary Data **4**)  Supplementary Data 4
Genes (12): MALRD1, PARP14, CCNL2, OLFM4, SLC30A10, IRGM, STAT2, CCNT1, HOXA11, POSTN, NPC1L1, NR1I3

Column: 41467_2020_15126_MOESM7_ESM.xlsx-GF_vs_CONV-Unnamed_45
Caption: enriched, as well as posttranslational modifications important for epithelial integrity. (Fig. 3a–c, Supplementary Data **4**)  Supplementary Data 4
Genes (14): NR1I3, CCNT1, TNFRSF13C, MAPK3, NUAK2, NR3C2, KMT2C, PARP9, PARD3, CCS, HPGD, TAP1, RSAD2, SLC35D1

Column: 41467_2020_15126_MOESM7_ESM.xlsx-GF_vs_CONV-Unnamed_46
Caption: enriched, as well as posttranslational modifications important for epithelial integrity. (Fig. 3a–c, Supplementary Data **4**)  Supplementary Data 4
Genes (14): PLA2G15, OAS1, LARS2, TNFSF10, STARD10, PARD3, NR3C2, MPDU1, PARG, IFIT2, CCS, CDH17, MUC2, RTF2

Column: 41467_2020_15126_MOESM7_ESM.xlsx-GF_vs_CONV-Unnamed_47
Caption: enriched, as well as posttranslational modifications important for epithelial integrity. (Fig. 3a–c, Supplementary Data **4**)  Supplementary Data 4
Genes (10): PARP9, LCK, PCSK9, SAA1, TNK2, PLA2G3, NUAK2, IFIT3, THRSP, CDK4

Column: 41467_2020_15126_MOESM7_ESM.xlsx-GF_vs_CONV-Unnamed_48
Caption: enriched, as well as posttranslational modifications important for epithelial integrity. (Fig. 3a–c, Supplementary Data **4**)  Supplementary Data 4
Genes (9): PTP4A1, PCSK9, PDK4, NPC1L1, CDH17, TOMM70, TNFSF10, OPA3, LGALS9B

Column: 41467_2020_15126_MOESM7_ESM.xlsx-GF_vs_CONV-Unnamed_49
Caption: enriched, as well as posttranslational modifications important for epithelial integrity. (Fig. 3a–c, Supplementary Data **4**)  Supplementary Data 4
Genes (15): PARG, PDK4, NAGS, LY6E, PLA2G3, TRPV6, UBE2Z, PTPRF, TPI1, IRF9, CDK4, NR3C2, PEX11A, CDS1, SLC10A2

Column: 41467_2020_15126_MOESM7_ESM.xlsx-GF_vs_CONV-Unnamed_50
Caption: enriched, as well as posttranslational modifications important for epithelial integrity. (Fig. 3a–c, Supplementary Data **4**)  Supplementary Data 4
Genes (12): VLDLR, NEU1, OAS1, RSAD2, PKLR, PLET1, CEACAM1, VPS13A, PARP14, PEX11A, IRGM, SLC1A1

Column: 41467_2020_15126_MOESM7_ESM.xlsx-GF_vs_CONV-Unnamed_51
Caption: enriched, as well as posttranslational modifications important for epithelial integrity. (Fig. 3a–c, Supplementary Data **4**)  Supplementary Data 4
Genes (12): VPS37B, PCSK9, PKLR, SLC22A4, CDS1, PLA2G15, NPC1L1, RTF2, OAS3, ISG15, CEP128, POSTN

Column: 41467_2020_15126_MOESM7_ESM.xlsx-GF_vs_CONV-Unnamed_52
Caption: enriched, as well as posttranslational modifications important for epithelial integrity. (Fig. 3a–c, Supplementary Data **4**)  Supplementary Data 4
Genes (13): SLC35D1, CETN3, PTP4A1, NR1I3, PLA2G3, MUC2, PLA2G15, ZBP1, CEACAM1, LCK, PDK4, OASL, RTP4

Column: 41467_2020_15126_MOESM7_ESM.xlsx-GF_vs_CONV-Unnamed_53
Caption: enriched, as well as posttranslational modifications important for epithelial integrity. (Fig. 3a–c, Supplementary Data **4**)  Supplementary Data 4
Genes (10): NR3C2, PLA2G3, CEP128, SLC39A4, PTPRF, RBP2, CFTR, PKLR, SAA1, LDHA

Column: 41467_2020_15126_MOESM7_ESM.xlsx-GF_vs_CONV-Unnamed_54
Caption: enriched, as well as posttranslational modifications important for epithelial integrity. (Fig. 3a–c, Supplementary Data **4**)  Supplementary Data 4
Genes (10): LGALS3BP, REG3A, CHKB, RDH16, NPC1L1, CETN3, SLFN12L, NUAK2, OLFM4, RBP2

Column: 41467_2020_15126_MOESM7_ESM.xlsx-GF_vs_CONV-Unnamed_55
Caption: enriched, as well as posttranslational modifications important for epithelial integrity. (Fig. 3a–c, Supplementary Data **4**)  Supplementary Data 4
Genes (11): SCD, TAP1, RSAD2, CFTR, PARD3, CIT, PARG, MAPK3, NR1I3, RDH16, SAA1

Column: 41467_2020_15126_MOESM7_ESM.xlsx-GF_vs_CONV-Unnamed_56
Caption: enriched, as well as posttranslational modifications important for epithelial integrity. (Fig. 3a–c, Supplementary Data **4**)  Supplementary Data 4
Genes (9): RTP4, NR3C2, SCD, THBS1, PCSK9, CHKB, PARP9, RNF213, SKIL

Column: 41467_2020_15126_MOESM7_ESM.xlsx-GF_vs_CONV-Unnamed_57
Caption: enriched, as well as posttranslational modifications important for epithelial integrity. (Fig. 3a–c, Supplementary Data **4**)  Supplementary Data 4
Genes (10): RSAD2, NUAK2, CMTM4, SKIL, CIT, SCD, TMEM192, PDK4, SLC22A4, SLC10A2

Column: 41467_2020_15126_MOESM7_ESM.xlsx-GF_vs_CONV-Unnamed_58
Caption: enriched, as well as posttranslational modifications important for epithelial integrity. (Fig. 3a–c, Supplementary Data **4**)  Supplementary Data 4
Genes (10): NXPE4, SLFN12L, SLC10A2, CNDP2, MUC2, PLA2G15, TNFSF10, PEX11A, SAA1, SLC16A1

Column: 41467_2020_15126_MOESM7_ESM.xlsx-GF_vs_CONV-Unnamed_59
Caption: enriched, as well as posttranslational modifications important for epithelial integrity. (Fig. 3a–c, Supplementary Data **4**)  Supplementary Data 4
Genes (11): PKLR, SLFN12L, SCD, STAT2, SLC16A1, TNK2, SLC1A1, CMTM4, PLA2G3, OAS1, CNOT4

Column: 41467_2020_15126_MOESM7_ESM.xlsx-GF_vs_CONV-Unnamed_60
Caption: enriched, as well as posttranslational modifications important for epithelial integrity. (Fig. 3a–c, Supplementary Data **4**)  Supplementary Data 4
Genes (10): COL4A2, NLRP1, SLC10A2, CNDP2, SLC22A4, PLA2G15, POLR3G, TAP1, STAT2, ZBP1

Column: 41467_2020_15126_MOESM7_ESM.xlsx-GF_vs_CONV-Unnamed_61
Caption: enriched, as well as posttranslational modifications important for epithelial integrity. (Fig. 3a–c, Supplementary Data **4**)  Supplementary Data 4
Genes (10): CNOT4, OLFM4, SLC16A1, THBS1, POSTN, SLC9A3, PLA2G3, SLC39A4, NR1I3, COMMD9

Column: 41467_2020_15126_MOESM7_ESM.xlsx-GF_vs_CONV-Unnamed_62
Caption: enriched, as well as posttranslational modifications important for epithelial integrity. (Fig. 3a–c, Supplementary Data **4**)  Supplementary Data 4
Genes (11): TNFSF10, REG3A, RBP2, COL4A2, PARG, SLC17A5, SLC9A3, NR3C2, TNFRSF13C, SNRK, COX5A

Column: 41467_2020_15126_MOESM7_ESM.xlsx-GF_vs_CONV-Unnamed_63
Caption: enriched, as well as posttranslational modifications important for epithelial integrity. (Fig. 3a–c, Supplementary Data **4**)  Supplementary Data 4
Genes (11): CREB3L3, SLC1A1, NUAK2, SPTSSB, PARP14, RSAD2, TNFSF10, COMMD9, RDH16, SMDT1, TNK2

Column: 41467_2020_15126_MOESM7_ESM.xlsx-GF_vs_CONV-Unnamed_64
Caption: enriched, as well as posttranslational modifications important for epithelial integrity. (Fig. 3a–c, Supplementary Data **4**)  Supplementary Data 4
Genes (11): RNF213, TNS4, CTNNA2, RTP4, OAS1, PCSK9, COX5A, STARD10, TNK2, SLC20A1, STAT2

Column: 41467_2020_15126_MOESM7_ESM.xlsx-GF_vs_CONV-Unnamed_65
Caption: enriched, as well as posttranslational modifications important for epithelial integrity. (Fig. 3a–c, Supplementary Data **4**)  Supplementary Data 4
Genes (10): TFCP2L1, CREB3L3, SAA1, PDK4, S100G, CTPS2, OAS3, SLC22A4, TAP1, TPI1

Column: 41467_2020_15126_MOESM7_ESM.xlsx-GF_vs_CONV-Unnamed_66
Caption: enriched, as well as posttranslational modifications important for epithelial integrity. (Fig. 3a–c, Supplementary Data **4**)  Supplementary Data 4
Genes (9): PARD3, PEX11A, SCD, TFCP2L1, CWH43, TRPV6, SAA1, XAF1, THBS1

Column: 41467_2020_15126_MOESM7_ESM.xlsx-GF_vs_CONV-Unnamed_67
Caption: enriched, as well as posttranslational modifications important for epithelial integrity. (Fig. 3a–c, Supplementary Data **4**)  Supplementary Data 4
Genes (11): SLC22A4, PKLR, PARG, VLDLR, CTNNA2, SLC30A10, THRSP, ZBP1, CYGB, THBS1, SCD

Column: 41467_2020_15126_MOESM7_ESM.xlsx-GF_vs_CONV-Unnamed_68
Caption: enriched, as well as posttranslational modifications important for epithelial integrity. (Fig. 3a–c, Supplementary Data **4**)  Supplementary Data 4
Genes (8): CTPS2, PARP14, CYP2C18, TNFSF10, SLC39A4, VSTM5, SLC10A2, POSTN

Column: 41467_2020_15126_MOESM7_ESM.xlsx-GF_vs_CONV-Unnamed_69
Caption: enriched, as well as posttranslational modifications important for epithelial integrity. (Fig. 3a–c, Supplementary Data **4**)  Supplementary Data 4
Genes (8): VLDLR, PCSK9, CWH43, SLC39A5, ZNF217, RDH16, SLC16A1, CYP2J2

Column: 41467_2020_15126_MOESM7_ESM.xlsx-GF_vs_CONV-Unnamed_70
Caption: enriched, as well as posttranslational modifications important for epithelial integrity. (Fig. 3a–c, Supplementary Data **4**)  Supplementary Data 4
Genes (8): SLC9A3, CYP3A7, PDK4, SLC1A1, SLFN12L, RSAD2, CYGB, VLDLR

Column: 41467_2020_15126_MOESM7_ESM.xlsx-GF_vs_CONV-Unnamed_71
Caption: enriched, as well as posttranslational modifications important for epithelial integrity. (Fig. 3a–c, Supplementary Data **4**)  Supplementary Data 4
Genes (8): SLC22A4, PEX11A, SMDT1, CYP2C18, RTP4, CYP4F12, XAF1, STAT2
